Gene lists read by software from the paper's tables and supplementary files (Rummagene). Names were converted to human gene symbols, whatever the organism studied; row order is not kept.

Genes (197): ACE2, ACSL3, ACSL5, ACTR3, ADGRF1, ADRB2, AHCYL2, ALPK1, APOL6, ARF6, ARHGAP26, ARL5B, ASRGL1, ATP10B, ATP10D, ATP6V0A4, ATP7B, B3GALNT1, B4GALT4, B4GALT6, BATF2, BCL2L15, BCL3, BIRC3, BLNK, BTN2A2, BTN3A3, CARD6, CCL28, CD74, CDC14B, CDH12, CDH3, CFH, CHIC1, CHL1, CHST4, CIITA, CLDN12, CMAS, CNKSR3, CNOT11, CSNK1A1, CTH, CTPS1, CTSC, CXCL9, CYP2C18, CYP2C9, CYP4F12, DCBLD1, DDX21, DDX60, DERL2, DNAJB9, DPYD, DTX3L, DUOX2, DUSP28, ELK4, EPS8, EPSTI1, ERCC3, FAM107B, FAM171A1, FAM3D, FBLN5, FHL2, FUT3, GDAP1, GJB2, GK3, GMDS, GNB4, GRAMD1C, GSDMB, GSPT1, HDAC9, HPS5, HSPA13, IDO1, IFI16, IFI35, IFI44, IL13RA1, INPP1, INPP4B, IRAK3, IRF1, ISG20, ITGB6, KDELR2, KDM4C, KIF2A, LAMP3, LAP3, LCN2, LPIN2, LRG1, LRRN1, LYN, LYPD6, MAGT1, MAN2A1, MANF, MAP2K6, MAP3K9, MDK, MIDN, MMAA, MPZL1, MSMB, MUC1, MUC13, NAV2, NEBL, NFE2L3, NFKBIZ, NKX3-1, NLRC5, OAS1, OAS2, OXCT1, PARD3B, PARP14, PARP8, PARP9, PDIA6, PDP1, PDZK1IP1, PHF20L1, PI3, PITPNC1, PLAAT2, PLEKHG1, PLOD1, PPM1H, PROM1, PSMB10, PUM3, RALGAPA2, RDH10, RNASEL, RNF19A, SAA2, SAMD9, SAMD9L, SDR16C5, SEC61A1, SELENOI, SERPINB1, SERPINB9, SIRAL1, SLC26A4, SLC33A1, SLC35B1, SLC35C1, SLC39A14, SLC44A3, SLC67A2, SLCO6A1, SMC6, SMS, SNX19, SPCS3, ST6GAL1, STAT1, SWAP70, SYNJ1, TIMELESS, TLE4, TLR3, TMEM87B, TMPRSS4, TNC, TNFRSF10A, TP53I3, TRIB1, TRIM68, TRIP12, TWF1, UBE2J1, UBE2L6, UBR1, UPF1, UST, VNN1, VNN2, VPS50, VWA5A, WFDC2, XDH, XPNPEP1, XPR1, ZC3H12A, ZNF106, ZNF189
Column: mmc2.xlsx-CO_EXP_GENES-Healthy_Non-smokers_-_top_200_Co-expressed_Genes_Figure_1
Caption: analyzed microarray expression datasets from a cohort of healthy, never-smokers (N = 109) (see **Table S1**)  Table S1. Microarray expression analyses, related to Figures 1 and 3Sheet 1: Metadata for microarray expression datasets downloaded and processed for this study. Sheet 2: The top 200 genes co-expressed with ACE2 expression (by Pearson correlation) across the indicated expression analysis (relevant main/supplemental figure also indicated). Sheet 3: enrichR gene-set enrichment results for gene sets shown in Sheet 2 – statistical results correspond with enrichments visualized in indicated main/supplemental figures

Genes (200): ABHD13, ABITRAM, ACAD8, ACAT2, ACE2, ACSL3, ACTA2, AGAP1, AKR1C1, AKR1C3, ALAD, ALAS1, APOL3, ARHGEF28, ASCC3, ASXL1, ATG5, ATIC, ATL1, ATOSA, ATP10B, BCL3, BHLHE40, BIRC3, CAND1, CARD11, CD47, CD58, CEP162, CFH, CFHR2, CHD2, CHST4, CIITA, CNIH4, CNKSR3, COG2, COX20, CRBN, CSTF1, CYP24A1, CYP2C18, DCAF7, DCUN1D1, DMXL1, DNTTIP1, DRAM1, DUOX2, EDRF1, EFNA1, EFNB2, EFTUD2, EID2, ELOC, EMP2, ENOPH1, ENPP4, ETV6, EXPH5, FAAH2, FAS, FASTKD3, FBLN5, FKBP15, FUBP1, FZD8, GALNT2, GBP2, GEMIN5, GIT2, GJB2, GNA14, GPN1, GSE1, GXYLT1, HARS2, HERC6, HMGN5, HNRNPLL, HSD17B1, IDO1, IFFO1, IFI44, IFIH1, IFIT1, INPP1, INPP5A, IST1, JAK1, KANK2, KDM5A, KIF13B, KIFAP3, KIFBP, LCN2, LDLR, LOX, LRG1, MAFF, MAPK9, MBD1, MDH1, MGA, MRPL15, MTFMT, MTREX, MVP, NDUFA9, NDUFAF6, NFE2L3, NFIL3, NFKBIA, NGLY1, NLRC5, NOL4L, NPC1, NUP155, NUP88, OAS3, PARP15, PARP2, PARP8, PDE7B, PDHB, PDHX, PEX3, PGAP4, PGCKA1, PHC2, PHTF2, PICALM, PIGH, PLPP1, PLSCR1, POFUT4, POLR2C, PPA1, PPP1R8, PPP2R2A, PPTC7, PRKRA, PRMT2, PRORP, PRR22, PRR5L, PSMC6, PSMD9, PTCD3, PTGR3, RAP1GDS1, RBBP8, RBM33, RDH11, RNF114, RPP14, RPP38, RPS6KA2, RTN4, SAA2, SAMD9, SCYL3, SDC3, SETX, SKIC8, SLC11A2, SLC15A2, SLFN12, SNRPA, SNRPA1, SPATS2L, SPIDR, STAT5A, STYK1, SYNJ2, TDRD7, TFIP11, TIAL1, TLR2, TMEM126A, TRAPPC8, TSG101, TUBB2A, USP15, USP4, VIPAS39, WDR12, WDR37, WDR7, WDR82, YEATS4, ZBED4, ZFP36, ZNF195, ZNF274, ZNF329, ZNF503, ZNF600, ZNF639, ZNF701, ZNF710
Column: mmc2.xlsx-CO_EXP_GENES-Asthmatics_-_top_200_Co-expressed_Genes_Figure_S1

Genes (198): ABCB6, ABTB3, ACE2, ACOT13, ACSL3, ACTR3, ADGRF1, ADH7, AGL, AGR2, AHCYL2, AKR1B1, AKR1B10, AKR1C1, AKR1C2, AKR1C3, ALDH1A3, ALDH3A1, ALG14, AP3M1, ASPH, ATP10B, ATP10D, ATP6V0A4, ATP6V1H, B3GNT7, B4GALT4, BCL2L13, BZW2, C21orf91, CABYR, CARD6, CBR1, CBR3, CCN2, CD96, CDC14B, CDK6, CEACAM6, CEMIP2, CHST15, CHST4, CHST6, CLDN10, CLDN7, CLIP4, COA6, CTPS1, CXCL17, CYB561A3, CYP1B1, CYP4F11, CYP4F2, CYP4F3, DGKE, DNAJB9, DNER, DUOX2, DUSP28, EAF2, EGF, EIF2AK3, ENTPD3, EPB41, EPS8, ERMP1, FAM107B, FAM110C, FAS, FECH, FHL2, FUT3, G6PD, GABARAPL1, GAPDH, GBP6, GCLM, GDF15, GFPT1, GHITM, GJB2, GPAT3, GPT2, GPX2, GSR, GYG1, HGD, HSPA13, HTATIP2, ICMT, IDO1, IFI16, INPP4B, ITGB6, ITPRIPL2, JAKMIP3, L3HYPDH, LAMC1, LAP3, LAPTM4B, LPIN2, LRG1, LRP10, LRP4, LRRC59, LRRC8D, LYN, MANF, MATN2, ME1, MEGF9, MEP1A, MFAP1, MFSD2A, MGAT2, MIPOL1, MMAA, MSMB, MSRB1, MTHFD2, MUCL1, MYOF, NQO1, NR0B1, OSER1, PALLD, PARM1, PCDHA1, PDE12, PDP1, PGD, PGM2, PHEX, PHKB, PHLDA1, PHTF2, PID1, PIK3R3, PLEKHG1, PMAIP1, PRDX1, PRR5L, PSMA3, PSMD14, RDH10, RMC1, RNF145, RNF175, RNF213, RNFT2, SEC61A1, SELENOI, SFRP2, SLC16A4, SLC26A2, SLC2A1, SLC33A1, SLC35A3, SLC35B1, SLC35C1, SLC3A2, SLC51A, SLC67A2, SLC6A6, SLC7A11, SLFN12, SMS, SPCS3, SPMIP8, SPPL2A, SRD5A3, SRPRB, SRPX2, SRXN1, STK39, STS, STX3, SVOPL, SWAP70, SYNJ2, SYTL4, TALDO1, TIMP4, TJP2, TKT, TMEM45B, TNC, TRIM16, TRIP12, TWF1, TXN, TXNDC17, TXNRD1, UCHL1, UCHL3, VOPP1, WARS1, XPR1
Column: mmc2.xlsx-CO_EXP_GENES-Smokers_and_COPD_-_top_200_Co-expressed_Genes_Figure_3; mmc2.xlsx-CO_EXP_GENES-Smokers_and_COPD_Replication_-_top_200_Co-expressed_Genes_Figure_S3

Paper: PMC9213013
